Source: Rummagene, which extracts columns of genes from supplementary tables. Genes are given as human symbols even where the study used another organism, and not in the table's order.

Genes (7): SLC5A8, SLC5A5, TPO, SLC26A4, DIO1, SVOPL, DIO2
Column: ijms-25-10631.nxml-Table_1-Name

Paper: PMC11476591
